Paper: PMC4468949
Source: Rummagene, which extracts columns of genes from supplementary tables. Genes are given as human symbols even where the study used another organism, and not in the table's order.

Column: dti-9-2015-009.nxml--ISOTYPE
Caption: are several isotypes.17 The different isotypes of tubulin in human beings are summarized in **Table 4**  subtypes and isoforms of microtubules1ATUBA1BTUBA1CTUBA3CTUBA3DTUBA3ETUBA4ATUBA81TUBB2ATUBB2BTUBB3TUBB4ATUBB4BTUBBTUBB6TUBB8TUBG2–
Genes (16): TUBA1B TUBA1C TUBA3C TUBA3D TUBA3E TUBA4A TUBA8 TUBB TUBB2A TUBB2B TUBB3 TUBB4A TUBB4B TUBB6 TUBB8 TUBG2
